Paper: PMC4487522
Gene lists read by software from the paper's tables and supplementary files (Rummagene). Names were converted to human gene symbols, whatever the organism studied; row order is not kept.

Column: v1.xml-Table_2-Gene
Genes (50): AHSP, S100A12, RABGGTB, DMTN, CA1, MAGOH, CIRBP, GMPR, PDZK1IP1, YBX3, AMY1A, TRMT11, AQP9, TRIM58, FOXO3, FCGR1A, SLC4A1, HBA1, FECH, ADIPOR1, CLU, SEC31A, MPP1, SELENBP1, TNS1, KCNJ15, GLRX5, SLC25A37, SNCA, HBB, TSPAN5, ANK1, SMOX, DYSF, UBXN6, HBD, KRT1, TPM1, XK, CTSA, ALAS2, LRRN3, FAXDC2, RNF10, H1-2, TECPR2, TMEM158, BCL2L1, NFE2, CREBZF

Column: v1.xml-Table_3-Gene_Symbol
Genes (59): OR2W3, BPGM, MYL4, RNF10, STRADB, SELENBP1, NEDD4L, MPP1, CEACAM1, ELL2, MKRN1, ALAS2, ANXA3, FHDC1, SNCA, TRIM10, SLC6A8, GYPA, YBX3, HBM, PINK1, FGFR1OP2, TMOD1, GLUL, GYPC, SLC4A1, YOD1, H1-2, AHSP, MIMS2, SIAH2, GLRX5, OSBP2, SEC14L1, TMCC2, JAZF1, SESN3, EPB42, SLC25A37, PLEK2, GSPT1, DMTN, NPRL3, RIOK3, BNIP3L, E2F2, UBXN6, GMPR, FKBP8, R3HDM4, CA1, PCGF5, BCL2L1, SLC22A4, HBQ1, CDC34, ADIPOR1, SLC25A39, KLF1
